Source: Rummagene, which extracts columns of genes from supplementary tables. Genes are given as human symbols even where the study used another organism, and not in the table's order.

Genes (1961): DAB2, SLC25A33, SCIMP, C1QC, ANO6, ZBTB8B, FSTL1, WSCD1, KPTN, CCDC50, EPCIP, CD86, TRIM66, ZNF410, LDHD, ACOT11, GALNS, RAD51AP2, PLA2G5, PLA2G4B, ABCA13, ATG16L2, SLC52A3, TAMALIN, CLK3, CRELD2, TMEM52B, IER3, ARL4C, ZSCAN22, JDP2, ZNF875, SUOX, ELOVL2, ZNF385D, PGM5, PFAS, TNFRSF19, CAPS2, PPP1R14B, GNB3, RIGI, P3H3, LRIT3, GAL3ST4, PARP14, NUDT22, SGPL1, RABEP2, AIF1, BEGAIN, MUS81, AXL, CCDC9B, DNAH11, PCDH12, GRAMD4, TDRD12, IFT43, AFAP1, NLGN4Y, ISYNA1, ARHGAP4, RPH3AL, HSPG2, CXCL14, RELL2, COL1A2, SELE, MAP1LC3C, DCAF7, MROH9, EREG, ETV3, HLA-B, HRNR, CMTM6, TTLL4, STAT5B, ZNF500, RHOJ, CCDC82, TIGD4, NUDT1, TFPI, MTSS2, MMP24OS, CGAS, TRAF7, AKNA, IGFBP7, ADAM12, SDIM1, TRPC3, SH2B3, KCTD20, PNMA6A, CALCRL, ERVH48-1, IRF1, ARF6, FAM107A, GPR75, TNIP1, MPZL1, STOM, AGT, CASP4, TLR5, FCGBP, PIK3AP1, ARHGAP39, GRN, KCTD13, HS3ST1, SIRAL1, PCDHA13, LILRB1, ARL17A, PLAT, PGGT1B, ASTN2, FNDC3B, LRRC46, TLR6, FAS, USP21, MS4A6A, NEK4, CLEC9A, SPI1, ATP2A1, DUSP5, NFATC2, DUSP6, GP6, FOLR2, RFX5, SALL2, NCK1, C4orf36, BAALC, HVCN1, CKMT2, HMCN1, NMI, IRF5, NYAP2, SIPA1, PLEKHA4, LYZ, F3, DOT1L, COL4A6, CFI, SDHC, GPRC5C, OSBPL3, DBX2, HEXIM1, PIK3CD, LAPTM5, EYA2, TRAF3, FRMPD2, ZNF592, LSM7, MORC4, RAVER2, INTS9, SPON2, TEKT2, ZBTB40, ZNF319, FAM20C, HSPBAP1, RND3, C11orf65, RPS4Y1, CLEC5A, TMEM213, SLC45A4, PLCB3, CSPP1, HTN1, PHF8, FAM124B, ALOX5, CCDC32, PPP3R2, SH3TC1, RASL12, POMC, MYC, TM6SF1, ATP8B1, NBPF8, CSF2RA, LY86, ABCB1, DLX5, HAPLN1, RNPEPL1, C6orf141, CASP2, ACAN, SBK1, FCSK, FLG2, PABPC1, LRRN1, TAGAP, SYDE1, FBXW8, PLCG2, ZBTB45, APOE, WNT5A, ATG4A, CD33, PRPF38A, PDE3A, ARSL, DHRS9, TAPBPL, PTPN6, MS4A7, TNFAIP6, ZNRF3, UTS2B, FGD2, CD163, INKA1, ARSA, MNDA, GAB3, SNX33, MAN1A1, IFIT3, PCDHGC4, STK11IP, NOS1, USP4, HLA-DMA, S1PR1, STK36, KIAA0040, EGFL8, ID2, TBC1D3C, CCNJL, CFAP54, B4GALT1, ST6GALNAC4, LHFPL6, VMP1, TMT1A, DNAJC1, PRKD2, NUP37, GPSM3, PHYHD1, PFKFB3, C10orf71, EGR3, MAPKAPK2, CD4, CIITA, IDO2, TRAPPC12, FADD, ANGPT2, PLD4, SLC16A4, CXCL16, MILR1, TNRC18, CD40, MGST2, TPM2, AFAP1L2, PPP2R3B, PROCA1, CX3CR1, GPR34, PROCR, CEP85L, NCKAP1L, ADAM28, PKDCC, C3AR1, DPPA4, SERPINI2, NPAS4, CYYR1, ACOT1, HLA-DPB1, ZNF165, IKZF1, ASRGL1, ARHGAP45, PRLHR, FAM177B, RGS10, PDLIM5, TRA2A, IMPG2, COL9A1, U2AF1, FOS, ZEB1, DNA2, SLC1A5, GPR160, GORASP1, TES, RBMS1, TRAF3IP2, NAV2, KDM2A, TMEM212, AKNAD1, CDC6, ARL17B, DRC9, TNFRSF10B, ERC1, PPARA, TBXAS1, ARPC1B, CD74, PHKA1, EMCN, TOGARAM2, ANKS3, TCTN2, TM4SF18, IL16, SLC38A4, CYC1, ZFP36L2, ADAMTSL5, PLAGL1, ZNF257, TMEM119, PPP1R18, RELN, ZNF217, CTNND1, LGI2, PCK2, HLA-C, PBRM1, SERPINB1, ARSD, RBMS3, GPR3, REEP4, METTL25B, BMP7, CNBD2, MAX, CC2D2A, SPTBN5, MYO15B, IRF8, TGFB1, IHO1, EP300, FADS1, GTPBP6, PRDM16, CRH, SDS, NUP160, FGL2, TRIP6, HIGD1B, LARS2, RAMP2, RRP12, GIMAP1, WDR83, ARID5A, TEPSIN, NPL, NEU4, BANF1, HLA-DOA, HIPK1, FRMPD1, IQCE, PERP, ABCC9, LCP1, OLR1, CMKLR1, IFITM1, HES2, APOBEC3C, IER2, SNX27, TREM2, DELE1, DRC3, DOK3, UNK, KDM2B, GRIN2C, AGO1, GLIS3, NTN4, TENT5A, CARD8, H3C1, BST2, CSGALNACT2, FOXJ1, LAMC2, ELF1, MTMR3, DRAM1, ING3, CPT1A, HPS3, ANKRD36B, TMEM151B, UTRN, ARAP1, FBXO48, LRRK2, WDR97, ETV5, SLC32A1, CD99, NUTM2A, NABP1, ITGA5, ZNF480, SULT1A3, PCDHA2, SCARF1, CCND1, LPCAT2, NINJ1, MAST4, IGSF1, RAB29, IL7, FGR, CYBA, CNPY4, PHOSPHO1, MAPDA, CGNL1, DUSP4, SIRPB2, TPCN1, MMRN1, DDX3Y, IRAG1, PATL1, ETHE1, DNAJB5, GMFG, B3GNT7, CDC42SE1, TMCO4, SNX5, PHLDA1, MOV10, P2RY13, ITGAM, IL18BP, LILRB3, LBH, ZC3HAV1, ST6GAL1, CHST9, PIP5KL1, TFEC, SLC35F6, DDX11, EMID1, SPN, KIF26B, ZNF713, RGS18, PTH1R, CYB561A3, HHAT, DNMT1, IL17RC, PANX2, TP53INP1, MCOLN1, NWD1, MSR1, ZNF630, CCNJ, PRKD1, ELK3, SLC38A3, ZDHHC12, IRAK4, YES1, IFI16, ABCC4, HS3ST2, IL6R, GLYCTK, CCDC88B, OTUD1, TIMM44, PKP2, MYO1C, LRRC8A, MCM5, COL5A2, LPP, BAD, FOXRED2, C1R, HAS2, GIMAP2, TBCE, AAMDC, CNR1, IL3RA, EPAS1, HERPUD1, DPYS, GMPPB, SNORC, INAVA, PPP4C, APOBEC3D, OTULINL, NAIF1, IL13RA1, PLD5, KLF6, PSPH, GSTM5, CRIP3, PTDSS2, DNMT3B, TGFBR1, DOCK8, TMLHE, NECTIN2, TAF3, CAPN14, ZMYND15, SLC40A1, RCN3, UNC93B1, CIMAP1B, RNF40, EGR4, CTC1, PXDC1, MDGA1, AKT2, NPRL3, FAM151A, CCDC85C, ANXA1, HTR1B, CD38, ITGA10, TMEM156, CC2D1B, PRKX, NR4A1, C1QA, TRAK1, SOX9, LRRC37B, CYTH4, BANP, CBS, TNFRSF10A, NFAM1, C4A, TSPAN9, CCNYL1, BNIP2, TNFRSF1A, ZNF385A, TAOK3, TASL, WDR49, VASH1, TBC1D3G, ACSM5, EIF4EBP1, ANKRD55, GPR183, METAP1D, LPAR4, LRRC8C, GRIP2, ITGB5, MICAL1, IFI44L, SPRY2, LAT2, TRIM73, ADPRH, CRX, SYNC, HLA-DMB, CYFIP1, HLA-DPA1, KLHL25, FAM90A1, PHF21B, DHTKD1, GIMAP6, VEGFC, C1QTNF1, TRAM2, FAM181B, H6PD, LRP4, IDH1, HSPA12B, E2F4, GRTP1, CSNK1E, HECA, CSPG5, SOCS2, MCMDC2, CATIP, ASIC1, DKK1, MYCT1, DNASE1, AIMP2, SPAG1, LUM, ANTXR1, PRDM1, FCER1G, IL17RA, EIF1AY, ID4, TWF2, UCKL1, UNC13D, PARP10, RNF31, TLR4, TTC6, STK4, ZNF684, CCDC69, SRA1, RP2, WNK4, SRGAP2, TMEM200C, SNX31, ZNF362, PCDHGB6, TBC1D17, EPHB3, RIN2, LYAR, PLPP4, TNS3, MSI2, GSDME, TOR1B, ELN, WDR90, UBXN2A, SERF1B, RELA, PSKH1, TXNIP, OLFM2, ADRB1, LEPR, CDCA7L, JUNB, FAAP24, CBLB, CCDC184, BACH1, S100A16, COL3A1, MYO10, MIS18BP1, NOTCH1, BEND4, ITGAX, CD300A, CHDH, BLNK, PTPRQ, ENTPD2, PCYT1A, HLA-E, NAIP, HAUS1, SUPT3H, MYO7A, UGDH, TP53, RASSF3, KCNJ5, SGMS2, SAMHD1, SPSB2, ALPL, SP110, PTPRE, ANKRD52, FCGR2A, HPGDS, ATP10D, PLA2R1, PRDX6, CPT2, PPAN, CASS4, PLEKHG4B, ITPRIP, ZFHX3, TMEM109, CAV1, INO80E, VSIG10, EPS8, ZMYND10, FXYD3, HSPBP1, TNFRSF14, PARVG, RCE1, ACSF3, ZSWIM8, RASAL3, RNASEK, ZNF618, FAM78A, NADK, ELOA2, TGFBI, PLCE1, TMOD3, SAT1, MBTD1, CEBPG, LYN, CSPG4, CERS1, ZNF517, ELAC1, MYLK3, TMEM259, PAPOLA, ZNF98, COTL1, TPP1, EML3, HLA-A, OAS2, PTGS1, TNFRSF1B, COQ2, MASP1, LEPROT, LEF1, PIEZO1, TNFSF10, IL12RB1, ANXA2R, MFNG, ATF7IP2, MAMDC4, NPIPA5, TOR4A, FRK, VSIR, PTAFR, NEDD9, FGFRL1, NSRP1, RXRA, FOXN3, HCK, RAMP1, NR4A3, CCDC200, BTBD18, TCF7L1, SYNE2, IRF9, RAD52, ARHGAP25, CCDC22, SP100, LHFPL2, CYTH3, A2M, ABCD4, WWC1, BCHE, OAF, LRRC37A, ANXA2, PDE7B, GRPR, BIN2, POGLUT2, TTC23, FUBP3, SULT1B1, STAC3, RCC1L, ZNF587B, SERPINB9, MARVELD1, NFIC, LARP4, EMILIN2, DCPS, TAF4, LRP3, SCAMP4, FHOD1, THEMIS2, PHYKPL, WASF3, MED12, FZD8, FMNL1, NFKBIE, RAVER1, GINS3, NOM1, WDR4, POLR3H, SYVN1, FIBIN, MAN2B1, SERTAD1, ARHGAP15, LMNA, GPR75-ASB3, SOX4, ABHD3, APOC1, UBASH3B, CSTPP1, CH25H, COL4A4, VRK3, TNFSF15, SYTL3, PAX6, CDC42EP4, FBXO30, DDX27, MYL12A, ADCY8, CRY1, ZNF773, CARD9, FSIP2, CD81, MMD2, DDX60, CD84, TCEANC, PSMB9, IGFBP2, CCDC198, TEX14, VGLL4, CTHRC1, SP9, CDK5RAP3, ALDH1A3, HSPA1L, DHRS3, TLR10, CFAP43, NETO2, APOL1, EVI5L, LSMEM1, FAP, NIBAN1, TRPM4, ZNF232, DUSP1, SLC15A3, CNOT6, PIK3R5, AKR7A2, PTPRZ1, ACSF2, ESRRA, BNC2, ADRA2A, NAGA, USP9Y, RIPK2, PPP1R13L, EID3, NCOA6, ENGASE, APOBEC3G, ZNF423, CCDC160, COLGALT1, KCNA6, FSTL5, SAMD9L, SHOC1, CTSF, SLC7A7, BLM, PRKG2, ADGRG6, SCIN, SLC37A2, DYRK2, TMEM26, FOXG1, SUFU, CITED2, SLC22A6, CFB, TRIM4, CDKN1A, TAP2, SCARA3, CLEC3B, GPT2, CEBPB, JAM2, IFITM3, CLEC2D, GPX1, TNIP2, CLYBL, IL1RAP, ZBTB46, LIPG, WWP1, LRRC37A2, MAML1, SRRT, MTSS1, MAF, ARHGAP42, PRKCA, TMUB1, PIK3CG, QRICH2, ASIC4, SAMSN1, AARS2, CLCN5, OPA3, EPHB1, NFE2L3, P4HA3, IBA57, CD93, LAMA5, SLC12A4, MPEG1, ETV6, ANKFY1, SLC7A8, IGSF6, RFPL2, ST3GAL2, ARC, STAB1, RFWD3, SCUBE3, MVB12A, PARP12, TBX2, VCL, FAM89A, MYD88, MSH4, MSTN, BIRC5, AHCYL2, TRAF3IP3, PLD2, EVC, TGFBR2, CCDC9, PARD6G, MMP2, GIMAP7, ZNF324B, RUNX1, ACOX2, RFX4, MECOM, KLHDC4, TCIRG1, PAXX, BTK, TYROBP, VGLL3, ID3, TLR1, FHL3, CDC14A, APBB1IP, ARHGDIB, MICALL2, TMEM63B, RAD51B, FOSB, ZNF76, PSG2, RNF144B, DCUN1D3, LPAR6, FAM234A, REEP6, MTG1, PCDHGB4, ZNF784, BAX, MALRD1, RBM14, FAT1, KDM6B, FMO3, LSP1, LILRA1, PIP5K1B, NDNF, GIMAP5, ODF2, CTTNBP2NL, WRAP53, ANGPTL1, EMB, CFAP96, SNTG1, STK10, DZIP1L, ADAMTS5, ZFP3, DENND1C, LRP5, USP36, TYW2, FMNL3, OSTN, EEFSEC, NCF4, ADAP2, ZFP36L1, RIN3, GBP4, TRIM5, TLE2, ADGRG1, PAPPA, RHBDF1, CDC16, ENAH, GCDH, TNR, SIGLEC9, ACP6, LAIR1, SULT1C4, STK40, DCAF11, FCGR2C, C2orf42, LGALS9, SLC19A3, IFI35, MAFB, CPVL, MAP3K13, ST8SIA4, DCN, PITPNC1, SLC51B, CXXC1, GRAMD1A, ITGB4, MAVS, FBXO46, MLYCD, BMP2K, PHKG1, USP53, PRKD3, SEC11A, PCDHA12, MSX1, ARHGAP9, DCAF12, CDK2AP2, C3orf70, SNCAIP, CACNG2, POLG2, ALG12, SGSM3, SRGAP1, ELF4, BRICD5, SMOC2, GATAD2A, CCDC180, EYA3, FPR1, SAMD9, RET, SPATA6L, CHST11, PHRF1, B3GAT2, NXN, RCBTB2, TMEM184C, RYR1, STK32A, ARHGEF26, CALD1, CACNG7, SLC41A1, PAPSS2, LILRB4, SORBS3, USP6, DRC4, TAL1, FDXACB1, SAFB2, SERPINA1, PPCDC, SELENBP1, BAMBI, MYOF, PLP2, CCN1, CSF2RB, IKBKB, REL, HCLS1, TEP1, H4C6, CSF1R, ZNF284, TLE3, RBM19, H4C4, RCSD1, ITGAL, CFAP74, LAMC1, ESCO2, PPP4R1, ENPP1, CPED1, RASSF7, SPRED2, RAB3IL1, IFT81, GBP1, PGF, SLC43A3, P2RY12, RUBCNL, NAA40, FGD6, A4GALT, NPHS1, PDE10A, NIPAL1, RNF213, RB1, LCP2, IGF2BP2, GADD45A, GSDMD, MARCHF3, IQCK, DPM2, ALOX5AP, DTD2, ATP1B2, KCP, HNMT, RNF168, THEM4, KIF18B, ADAMTS17, PPP1R10, PCP4L1, SPNS3, SH3BP1, TLR2, GRID2IP, CXCL12, TBC1D8B, DOCK2, GDF11, SFRP1, CD53, SELENON, GSTM1, C10orf105, VSIG4, FLG, NEB, S1PR3, POLE, CERK, TET2, FADS2, GFER, IFI44, PROM1, EGR1, KREMEN2, GFPT2, HFE, CTSC, SCLY, HDAC9, ALDH4A1, ARHGEF40, ZFY, LY6G5C, KLRD1, FERMT3, SELPLG, TET1, TOB1, MDFI, SOX6, MKNK1, PHACTR4, TCHP, SLC38A7, MAP3K1, ADCK5, DDX60L, TRIB2, EIF5A2, OTULIN, KCNE3, MYCBPAP, EHMT1, TBC1D3F, LTBR, METTL21A, TMEM229B, CLEC7A, ARSF, MAK, HMOX1, KDR, SIX4, SCAP, GCN1, MAPK4, MYO1F, ENKD1, DLG5, DNMT3A, MAP2K7, PHLDB2, IER5, ADRA1D, PNOC, DNASE1L2, SMN2, PLXDC1, RREB1, CHEK2, NBPF3, LIMS1, SPHK2, RAB3IP, TPST2, SLFN12, ADORA3, MOB1A, LMCD1, MSN, S100A11, ZBTB20, FOSL2, PGPEP1, LY75, SLC6A1, PYGO1, SHROOM3, TMEM106A, WDR27, TOR1AIP1, CCDC158, C3, C1QTNF7, SYAP1, CTNND2, OCEL1, NETO1, XAF1, HMBOX1, APOL6, CYBB, GBP5, LARP7, RNASET2, P3H2, GAD1, SPPL2A, GLIPR1, WWP2, CATSPERT, PTPRJ, SCG3, EXOSC3, PCDHAC1, SPIDR, PRSS12, SZT2, PECR, HEY2, BCAR3, GPR37L1, SPRY4, MAP3K7CL, KLF4, NPAS2, MS4A4A, IMPA2, SHISA9, CBARP, PSTPIP2, IRF2, AQP6, SHFL, CDKL4, SOX1, WDR76, MRC2, E4F1, MED20, RBMS2, IFIH1, MMP15, DNAAF2, ACIN1, COLEC12, FRMD6, SYK, RFX2, CSF1, PHKA2, CNTRL, TMT1B, FCGR1A, KLHL6, HS6ST3, PLBD1, MCC, CYP4V2, HS1BP3, EMX2, CDH23, SLC35G1, SLC43A2, TNC, MTHFSD, IL4R, G6PC3, ERAP1, H4C2, GASK1B, ATP6V0A2, PRKCH, ZNF77, DCLRE1C, DTX3L, GATD1, THBS3, CLDN18, WDFY4, BMPER, TSC22D2, LRCH1, NEBL, PCDHGA11, FYB1, FGD3, PCDHGB7, SH3BP2, SFXN4, TRIM38, ZNF354B, CASKIN2, NOX5, CES2, CTDP1, C5AR1, TLR7, LYVE1, FHIP2B, R3HDM2, PZP, PCDHGB3, KLF3, CFAP53, MKNK2, SARDH, PLIN4, PGCKA1, TEX47, NUPR1, CNTLN, PALLD, TMC8, RAI14, TRIM14, METTL2B, ARHGAP30, SF3A1, PDPN, C2, NFATC3, CCDC167, CSGALNACT1, NCF2, ZNF275, ADCY7, MSH5, MPZ, PTPRC, SYTL4, ACSBG1, PIDD1, MED11, DAG1, SASH3, ARID3B, SLC16A9, SLC35G2, RCC2, AGRN, GOSR1, TM4SF1, WWTR1, TAPBP, CTH, RGL2, PPP2R5A, GJA4, SLC5A5, AIFM3, FZD6, SFI1, KLKB1, PLGRKT, NFKBID, FCGR3A, SLC2A5, SELENOO, PYGM, ZNF609, LAMA1, CCDC142, DEF6, BRD2, ABHD2, NKD1, ODAD1, EBF1, RGS5, VAV1, NRL, TSLIG3C, MAPRE1, BTBD19, PSG11, DSCC1, CD2AP, FAM120C, FLI1, GPR132, TLN1, ADGRL4, ZC3H4, TMEM220, IFITM2, DLX6, RAET1E, SDSL, B3GALNT2, PYGL, NFIX, SFXN5, LHFPL3, SPESP1, DCLK2, SLCO2B1, MMP14, IDH2, GGA1, CTSK, SOX2, ATP8B4, INPPL1, ZNF117, GCNT7, STK17A, ABI3, MAML2, KCNJ16, VANGL2, ITGB2, STK33, ETS1, RGS19, PARP9, DUOX2, TAF12, SLC25A18, AOAH, TP73, TAS2R5, NFKBIZ, ZNF320, ASAP2, CLCN7, SHPK, PCDH11Y, SOAT1, NT5DC2, SLCO5A1, CLEC2B, TACR1, KATNAL2, ESS2, ANKRD34C, FBLIM1, PAFAH2, SFMBT2, HHIPL1, CTSA, HEATR5A, INPP5D, PPTC7, ZBTB49, TAMM41, ASAH2, NCKAP5L, CCDC97, PLK3, CDHR4, TIMP1, SMN1, DNAAF11, PER2, GEM, ITIH5, CP, MTHFS, HOGA1, MAP2K3, MSI1, EPN2, GRIK1, GIMAP4, COL4A2, IFI27, RAB39A, RAB31, MCF2L, GMPR, H4C3, TRPS1, CCZ1B, GOLIM4, MDM4, DPP9, EFCAB5, SORBS1, RGS2, PLEK, TRIM26, B2M, OLFML3, ENTPD1, HLA-DRB1, C1QTNF2, SLC9C2, GALNT10, KIT, HIBADH, UTY, PAWR, CFAP47, NFKB1, CLIC1, RNASE6, EHD4, GNG11, SPRED3, HLA-F, ACACB, UCP2, LYPLA1, KLRC2, WDR88, SPP2, GCNT2, CRLF3, PHYH, STEAP3, ZBTB47, SRRM5, SESN2, TLR3, KREMEN1, ARHGAP27, PDIA4, CFH, KIRREL1, NEK9, CTNS, ABCC3, GARIN6, FAM181A, SP140L, SLC66A1, ASB16, ACOT2, KCND1, NXPE1, SBSPON, SLC12A7, KCNQ1, EHBP1L1, EPHB2, AEN, PSMB8, SLITRK2, CYSLTR1, LPAR5, AMMECR1L, CSF3R, SERPINE1, LAMA4, PC, C1QB, RENBP, BKGD, KCNK3, HDAC6, ASCL1, ITGA11, IFNGR1, PNP, IGSF5, CASP9, LEKR1, NOTCH2, PDIA5, TRIM25, PRRG4, NRROS, SLC31A1, SAPCD2, BCAN, HNRNPM, PKN3, KCTD12, VANGL1, MT-CO2, SNX8, ANKS1A, WEE1, ATOH8, PIK3R6, COL4A3, C1QL1, APPL2, ARG2, DIDO1, JMJD6, H4C1, CCDC81, CSDC2, IGF1, FCGRT, ZNF691, PTGS2, AGPAT2, PPARD, DAB1, CR1, ZNFX1, ZNF79, LST1, SIRAL2, SORL1, NFKBIB, GXYLT1, SCAMP2, ANAPC2, VCAN, N4BP3, NPAS3, KIF9, SRSF3, ITPR2, NEK6, ANKRD13D, TTLL5, RASGRF1, PLCD3, UBA7, NME6, MYH9, FAM43A, CAST, SLC38A10, DYNLRB2, TTC31, ARHGAP12, MIDN, CARMIL1, RBM47, MROH7, CTSB, ZNF582, ENPEP, U2AF2, STXBP4, EIF4EBP2, ATP23, ICAM2, CD274, ADAMTS6, CEBPD, LMO2, NBL1, NXPH1, TTC7A, PLEKHO2, MUTYH, COL15A1, ADRB2, DDX39B, SOCS3, EGR2, DGAT1, ACSS1, PLSCR1, BMP1, CTSS, WDR24, STING1, HAVCR2, GTF2H2C, TCF7L2, SFRP4, TRPT1, NOS3, AFG1L, OMA1, OAS1, XPNPEP3, OBSL1, LRRC37A3, PPP1R3D, CASP1, EMP1, ATXN1, ZNF641, CCDC125, NUDT15, PM20D1, CMTM3, HPSE, CLEC14A, TCF4, NRARP, PLEKHA7, ST8SIA6, VAMP8, MGLL, ZNF774, COL11A2, SHMT2, BAG3, KDM5D, QPRT, RHBDF2, DDIT4L, LOXHD1, SLC35A4, DISC1, GAD2, FAM222B, SAMD4A, SLC29A3, BTG2, EFCAB12, SLC38A12, ARHGEF6, PI4K2B, RGR, SELL, TLCD3A, AGAP4, NIBAN2, PGM2, NLRC4, CD14, HNRNPUL1, NLRP2, FAM50A, MERTK, ABCA9, IL17RB, TRIM67, IL18, CREBBP, DDX59, PLIN1, ISG15, TGM1, S100A9, RPH3A, TIPE2, CNOT3, VCAM1, EFHC1, KIF21B, PTPN12, CROCC, TGIF2, RARA, DPH3, BRD3, ZIC4, TRIB1, PPFIA1, CLEC4G, KLHL17, VASP, NBPF1, SNRNP70, ITGA4, C1orf162, KCNS3, ABLIM1, EPSTI1, TEX22, SDC3, ZNF276, DCDC1, RUNX2, YBX1, AFAP1L1, PSD2, SUSD3, NRF1, PLEKHO1, SIGLEC11, C17orf78, GPR161, LOXL3, CCR1, EFR3B, PCDHB4, FCAR, SRGAP2B, WFS1, ZSWIM4, CSRP2, APOL3, RUFY1, SPTLC3, CCL2, SLC39A8, RHPN2, SDK1, RHOT2, SPHK1, KMO, FAM193B, COX17, CASTOR2, LTBP1, DENND2D, DUSP18, C6orf118, MGP, SUCNR1, ZNF496, MBOAT1, NHSL1, MFGE8, ZNF778, FOXO4, RASA4, CAPG, ALPK1, TRMT10B, ANKRD44, AQP1, SOX21, SLC67A1, MTRF1, CD6, PDGFRA, WLS, IL10RA, PTGFR, ITPRIPL2, MXD4, STON1, KCNJ14, ZNF28, CSK, GBGT1, PIRT, PDGFRB, HGFAC, HLA-DRA, SHISA6, FN1, TCF3, NTN1, RGPD3, FGF11, FAM111A, ARHGEF4, TMEM51, TMEM79, LOC107984876, USP6NL
Column: 41467_2021_21365_MOESM16_ESM.xlsx-FigS16b-Genes_in_the_DOWN_DOWN_most_significant_overlap_between_Amygdala_and_ACC_datasets

Genes (76): TALDO1, EEF2, CERS2, PTGDS, CLIC4, OLIG1, UGT8, GLTP, PACS2, HMGCS1, SOX10, ABCA2, PEX2, CCP110, WSCD1, SEPTIN4, FABP5, CD81, MAG, MOG, OPALIN, NRBP2, APOD, FRMD4B, GJE1, QDPR, NDRG1, GPR37, MBP, MTRR, OLIG2, ARHGEF10, QKI, TMEM63A, TMEM278, TTYH2, CRYAB, ARRDC3, MAP2K6, MCAM, OMG, NPC1, MOBP, SCD, PLEKHG3, SERPINB1, LMTK1, TPPP3, S100A16, CSRP1, ACTC1, GATM, SELENOP, TSPAN2, CNP, HCN2, FA2H, ANLN, GSN, PLEKHB1, S1PR5, SERINC5, GJB1, DAAM2, PCYT2, CNTN2, SLC48A1, RNF13, MYRF, ERMN, TMBIM6, MAL, SLC44A1, SGK1, CA2, SYT11
Column: 41467_2021_21365_MOESM16_ESM.xlsx-FigS16d-Genes_in_the_LEIN_OLIGODENDROCYTE_MARKERS_gene_set

Genes (158): NTRK2, SRPK3, EP300, LRP8, HTR4, STIP1, LIPE, SLF2, ENOSF1, NAPA, UGT8, ZFP36L2, MAG, COL4A5, PPFIBP2, EPHA5, COL16A1, PSEN1, WWP1, MAPK8, PTP4A2, CNOT9, MYO9B, SORBS2, AMD1, TMEM87A, KLRC1, TSPYL1, SLC31A2, CDK8, FGFR2, PIK3R1, LMO4, PLPBP, GPRC5B, PMP22, RASGRF1, PALM2AKAP2, TRIO, GABRB2, LDB3, ASPA, MYRF, NKX2-2, SF1, OLIG2, BRD2, FRMD4B, TMEM63A, CRYAB, MAPT, ABCA2, FADS1, TAF11, KIF2A, SPOCK3, EVI2A, PDK2, MYO1E, ADIPOR2, SYNGR2, BIN1, AAK1, NPC1, DPH2, CLDND1, GOLGA2, RNASE1, HSPA2, SNX19, PLAGL2, SCAMP5, APOD, TF, LILRA4, ERBB3, SYNJ2, PLP1, GPR37, CDKN1C, CYP19A1, SRSF10, RNF19B, CDH19, MOG, PTK2B, SLC4A2, TMBIM6, DDX11, SPOCK1, RALA, ACSM3, LPAR1, RDX, KIF13B, MAL, VAMP3, SOX10, TIAM1, CAPN3, PRPF19, KLK6, PCBP2, ZKSCAN1, BCAT1, TMC6, PCSK2, ATM, UNC13A, ST18, CRYBG3, PRKCQ, CNP, NPIPB3, LIPA, SNRPE, JAM3, ABCA8, KIF1B, RBM8A, PPP2R3A, UBE2A, LAMP2, DICER1, CADM4, COPA, LITAF, GLA, FOLH1, PLLP, APLP1, PDE8A, CDK18, MTMR2, MX1, MAN2A1, MDC1, CDC42EP1, SEMA3C, DFFA, SCARB2, ARHGEF10, PSMD11, CAP2, SS18, ENPP2, EFS, FAM53B, PDE6B, NFASC, MCM7, CACNG3, CNTN2, P2RX7, DYNC1LI2, BBX, MOBP, NUP88
Column: 41467_2021_21365_MOESM16_ESM.xlsx-FigS16e-Genes_in_the_ASTON_MAJOR_DEPRESSIVE_DISORDER_DN_gene_set

Paper: PMC7892573 (part 2 of 2)
